Gene lists read by software from the paper's tables and supplementary files (Rummagene). Names were converted to human gene symbols, whatever the organism studied; row order is not kept.

Genes (9): ALDH8A1 CYP1B1 EBF1 EGR3 HES4 SMS UGT1A6 UPK1A USP29
Column: v1.xml-Table_3-Annotated_gene

Genes (118): ABHD2 ADAMTS10 ADD1 ADGRB2 AK5 ALS2CL AMPD3 ARHGAP1 ARHGAP26 ARVCF ATF4 ATG4D ATG7 BABAM2 BDH1 BNC2 BTLA BUB1 C1orf21 C2CD3 C5orf63 CAMSAP2 CCDC102A CCDC146 CCDC6 CCL8 CDC42SE1 CLUH CMTR1 COL14A1 CPEB3 CRTC2 CSK CUEDC1 CYP51A1 DAND5 DAZAP1 DEPDC5 DMTN DOCK7 DOT1L DROSHA DTNB EFCC1 EFEMP1 EFL1 EIF4A1 ELF2 ELMO1 EPHA4 FAM91A1 FKBP5 FLT3 GABBR1 GSG1 HACD3 HEMK1 HJV HRC IGFBP6 IL17RD IRS2 ITGAE JAZF1 JPH2 KCNJ5 KIAA1549L KIF13A KLF13 KLF9 LRRC8D LRRFIP1 MAMDC2 MBNL1 MICAL2 MTMR7 MYO9B NEGR1 NOD1 NOL4L PCED1B PCNX2 PDLIM1 PDZD8 PER1 PHACTR2 PHC2 PIK3R1 PPM1H PRKAG2 PRX PSMD1 PXN PXYLP1 QTGAL RASL11A RFC2 SETDB1 SIRT2 SLC25A24 SP6 SPIDR STAT3 STYXL2 SUCLG1 SUGCT SULT1C2 SYNJ2 TBC1D1 TIE1 TPRG1 TRAF3IP2 TSPAN14 VAC14 VARS1 VPS53 XXYLT1 ZNF608
Column: 41398_2026_4404_MOESM2_ESM.docx-0-Annotated_gene

Genes (201): ABR ACTB ADGRB2 ALPL ALS2CL APBA2 APOL3 ARHGDIA ARL5C ATF4 ATG4D AVP B4GALNT4 BEGAIN BHLHE40 BRD2 BTLA C1RL C2 CALN1 CALR CCDC6 CCDC92 CCL8 CCR7 CD109 CERS4 CFAP61 CHD2 CHL1 CIRBP CLPTM1L COL26A1 CORO2B CPEB3 CPSF4L CRLF3 CRTC2 CSF2RB CSK DDIT4 DDO DDX39B DIP2C DMTN DNMT3A DNTT DOK1 DOK3 DSE DUS1L ECHDC2 EEF2 EGFL7 EZR FBRS FBXL18 FLI1 GABBR1 GABRG1 GATA2 GFI1 GPX4 HDAC4 HIF3A HLA-DPA1 HLA-DRB1 HLA-DRB5 HOXA2 HOXB3 IFITM10 IGFBP6 IL12RB1 IL2RA IL33R INHBA IRS2 ISG15 ITGAX ITGB1BP1 JARID2 KCNJ5 KIAA1549L KLHDC7B LAIR2 LFNG LIME1 LPCAT1 LRRC8D LRRFIP1 LY6G6D LYPD8 MACROH2A1 MAD1L1 MGAT2 MOB2 MYCN MYO5C NCBP3 NCOR2 NFKBIA NHERF2 NKX2-3 NLRP3 NOL4L NOTCH4 NOX5 NR1H3 OAZ1 OPRL1 P4HB PCED1B PER1 PEX10 PEX14 PHACTR2 PIEZO1 PIK3R1 PLA2G4D PLD1 PLEK POU5F1 POU6F2 PPP1R10 PRDM15 PRKAG2 PRKAR1B PRR5 PRX PTBP1 PTCRA PTPN21 PTX4 QTGAL RAB11FIP1 RAB32 RETN RETREG1 RNF144A RPL23A RPL3 RPL7A RPS18 RPS6KA1 RPS6KA2 RPTOR RUFY1 RYR1 S100A6 SAC3D1 SBF1 SCARB1 SCRN1 SDF4 SERINC5 SGMS2 SHANK2 SIRT2 SLAIN1 SLC16A3 SLC17A8 SLC38A4 SORBS2 SP6 SPON2 SRSF1 SRSF7 SSH3 STAT3 SULT1C2 SYNGAP1 SYNGR1 SYNJ2 TAGLN TBC1D1 TECR TIE1 TLR7 TMC8 TMEM184A TMEM240 TNFSF13B TNRC6C TP63 TRIB1 TRIM16 UBALD2 UPF1 USP7 VAC14 VARS1 VARS2 VENTX WNT5B WNT6 WRN XXYLT1 ZBTB4 ZBTB46 ZMIZ2 ZSCAN25
Column: 41398_2026_4404_MOESM3_ESM.docx-0-genes

Genes (88): ADGRB2 ALS2CL ARHGEF10 ATF4 ATG4D B3GALT4 BAIAP2 BTLA C1RL C2 CACNA2D2 CAMK1D CCDC6 CCRL2 CIRBP CLPTM1L CPEB3 CPSF4L CSK CUX1 DMTN FBLN2 FXYD2 GABBR1 H1-2 HDAC4 HLA-DRB1 HOXA3 HRH1 IGF1R INTS3 IRF6 IRS2 ISG20 KASH5 KCNJ5 KCNQ1 KIAA1549L LAIR2 LCK LCN8 LIME1 LRIF1 LRRC8D LRRFIP1 LSP1 MGAT2 MPIG6B MXRA8 MYCBPAP MYCN NCOR2 NFKBIA NKX2-6 NOTCH4 NR1H3 PER1 PEX14 PF4 PHACTR2 PIK3R1 PRKAG2 PRR23E PRX PSMA8 PSMD6 PTCRA PXYLP1 QTGAL RAB11FIP1 RAB32 RPTOR SCARB1 SIRT2 SLAIN1 SLC16A3 SP6 SPARC STAT3 SULT1C2 SYNJ2 TBC1D1 TMEM240 TNRC6C TRIB1 VARS1 VWA3B WT1
Column: 41398_2026_4404_MOESM4_ESM.docx-0-genes

Genes (38): ACAD8 ANGPT1 ART4 ATG4D ATP6V1B2 CARS1 CCDC6 CMTR1 CSK CTDP1 CUL4A DCTN2 DNM3 EML2 FAM91A1 GCHFR GPD2 HGD IRS2 KIAA1549L MOB3A NADK OGDH PLEKHF1 PRX PXN SEC61A1 SLC2A1 SLC41A1 TACSTD2 TAF1D TBC1D4 TNFSF10 TRIM71 USP32 UTP25 ZEB2 ZNF608
Column: 41398_2026_4404_MOESM5_ESM.docx-0-Gene_1; 41398_2026_4404_MOESM5_ESM.docx-0-Gene_function

Genes (1379): AARS1 AASDHPPT ABCA6 ABCA7 ABCB8 ABCC12 ABLIM2 ABR ACAA1 ACADVL ACAN ACBD5 ACBD7 ACCS ACOT4 ACSF2 ACSL4 ACTL6A ACTL9 ACTN3 ACTR6 ACVRL1 ADAD2 ADAM32 ADAM33 ADAMTS14 ADAMTS2 ADAMTSL1 ADARB2 ADCK1 ADCY1 ADCY4 ADCY9 ADGRD1 ADM2 ADRA2C AFF3 AGAP1 AGBL2 AGFG2 AGPAT3 AGRN AHNAK AIP AK2 AK7 AKAIN1 AKAP12 AKAP6 AKR1E2 ALDH1A2 ALG3 ALK AMOTL2 AMPD3 ANGPTL5 ANK1 ANK3 ANKAR ANKH ANKK1 ANKLE2 ANKMY1 ANKRD23 ANKRD28 ANKRD33 ANKRD33B ANKRD36B ANKS1B ANO1 ANP32E APBA2 APC APCDD1L APOBEC3B APOC3 APOLD1 APOOL AQR AR ARC ARCN1 ARFGAP2 ARHGAP36 ARHGAP4 ARHGEF16 ARHGEF19 ARHGEF4 ARHGEF6 ARK2C ARL14EP ARL4D ARL6IP1 ARMCX3 ARMCX4 ARRB2 ARSB ASAH2B ASCC3 ASF1B ASH2L ASIC2 ASPSCR1 ASTN2 ATF2 ATG101 ATP13A5 ATP1B2 ATP2B4 ATP5MF ATP6V0A1 ATP6V0A4 ATP6V1B2 ATP6V1F ATP8B3 ATXN3 ATXN7 AURKC AVPR2 B4GALNT3 B4GALT5 BACE1 BAG6 BAIAP2 BAIAP3 BARHL1 BCL10 BCL11B BCL2L11 BCL2L12 BCL2L14 BCOR BCORL1 BET1L BEX5 BHLHE41 BICD1 BIK BIN1 BIRC3 BIRC7 BIVM BLK BLVRB BMI1 BORCS7 BPIFA2 BRAF BRCC3 BRF1 BRIP1 BRSK2 BTNL2 C11orf87 C11orf96 C11orf97 C14orf93 C19orf25 C1GALT1C1 C1orf115 C1orf52 C2CD3 C2orf68 C7orf57 CA4 CACNA1A CACNA1H CACNA2D3 CACNA2D4 CACNB2 CACNG1 CACNG7 CAGE1 CALD1 CALHM3 CAMK2D CAMTA1 CAPG CARD8 CASK CAST CBR4 CBX7 CCDC127 CCDC138 CCDC181 CCDC25 CCDC33 CCDC57 CCDC81 CCDC87 CCDC88B CCDC9 CCK CCKBR CCL28 CCND1 CCNG1 CCNT1 CCR1 CCT5 CD14 CD1D CD300E CD33 CD44 CD80 CD82 CD83 CDA CDC123 CDC16 CDC40 CDC42EP2 CDC42SE2 CDC5L CDCA4 CDH22 CDH4 CDH9 CDHR5 CDK18 CDKL3 CELF2 CELF4 CELSR1 CENPI CEP164 CEP85 CERS2 CFAP263 CFAP73 CFAP97D2 CFB CFP CHAT CHCT1 CHD7 CHMP1A CHST8 CLDN4 CLEC16A CLIP1 CLK1 CLRN1 CLRN3 CLSTN2 CMIP CMTM2 CNNM2 CNPY1 CNRIP1 CNTNAP5 CNTROB COG8 COL23A1 COL25A1 COL4A5 COL6A5 COL7A1 COL9A2 COMMD7 COMP COPB1 COPS2 COPZ2 COQ3 CORIN COX4I2 CPLX1 CPNE1 CPZ CR1L CREBZF CRIM1 CROCC CRPPA CRYGN CSF2RB CSGALNACT1 CSH2 CSMD1 CSMD2 CSN3 CSPG4 CST6 CSTB CT47A1 CTDP1 CTNNA2 CTSB CTSZ CWC15 CYB5R1 CYB5R2 CYLC1 CYP11B1 CYP1B1 CYP2E1 CYP51A1 CYTL1 DACH2 DACT2 DAGLA DBNL DCDC2 DCHS2 DCLK1 DCLRE1C DCSTAMP DDAH2 DDC DECR1 DECR2 DEFB106A DEGS1 DES DGKQ DHX16 DHX40 DIP2C DIRAS3 DKC1 DLC1 DLG1 DLGAP2 DLX1 DLX5 DMD DMRT3 DNAJB13 DNAJB14 DNAJC18 DNAJC6 DNM3 DNMT1 DOCK3 DPEP1 DPEP3 DPF1 DPP10 DRAXIN DRC5 DSTYK DUXA DYNC2I1 EARS2 EBF3 EBF4 ECHDC1 ECT2L EDARADD EEA1 EEF1A2 EEF1E1 EFHB EFNA1 EFNB1 EFR3A EHHADH EIF4A1 ELAC2 ELL ELMO1 ELOA EMC6 EME1 EMILIN1 ENSA ENTPD8 EP400 EPHA5 EPHA8 EPHB3 EPS15 ERC1 EREG ERFE ERGIC1 ERICH1 ERLIN2 ERVH48-1 ESM1 ESPN ESPNL ESR1 ESRRB ETS1 ETV7 EVL EXOC2 EYA1 EYA4 EZH2 FAF2 FAHD2A FAIM FAM110C FAM120B FAM133B FAM135B FAM171A1 FAM186B FAM24A FAM47C FAM90A14 FANCG FAR1 FASN FAT1 FAT3 FAU FBXO33 FBXO38 FCAMR FECH FER FEZ1 FEZ2 FEZF2 FGF13 FHIP2A FKBP11 FKBP1C FKBP2 FKBP9 FLNC FLT4 FLVCR1 FLYWCH2 FNBP1 FNDC3B FNDC4 FRAS1 FRAT2 FRMD4A FURIN FXR1 FZD1 FZD2 GABRA3 GABRA5 GADD45B GALNT13 GALNT18 GALNT2 GALNT8 GALNT9 GAN GAS2L3 GAS7 GCLM GCM2 GCOM1 GDA GDPD4 GEMIN8 GFRA4 GGTLC2 GHITM GIGYF2 GIMAP6 GINS3 GJD4 GK GLI1 GLIPR1 GLMN GLRA1 GNAL GNAS GNB2 GNG12 GNL3 GNMT GOLGA3 GOLIM4 GOT1L1 GPBAR1 GPER1 GPKOW GPR143 GPR151 GPR153 GPR155 GPR176 GPR37 GPR39 GPR83 GPR85 GPRASP1 GPRASP2 GPRIN1 GRAMD1B GRAMD4 GRB10 GREB1 GREM2 GRID2IP GRIK1 GRIK2 GRIK4 GRIN1 GRIN2C GRIPAP1 GRK1 GRM7 GSG1L GTF2A1 GTF2H4 GUK1 GULP1 H2AC16 H3-7 H3C3 HADHB HAUS4 HAX1 HDAC4 HEBP1 HEG1 HERC2 HERPUD2 HEY2 HFE HIC1 HIPK1 HLA-A HLA-B HLA-C HLA-DQA1 HLA-DQB1 HLA-DQB2 HLA-DRB1 HM13 HMCN2 HMGCL HMGN4 HOXA2 HOXA3 HOXA5 HOXB8 HOXC10 HOXC13 HOXC8 HPCA HRH1 HS3ST1 HS6ST1 HSF2 HSPA12A HSPA8 HSPB1 HSPB8 HTR2C HTR6 HTRA1 HUS1 HYAL4 ICE1 ID2 IDUA IER3 IFT140 IFT43 IGFL4 IGSF11 IGSF21 IKZF2 IKZF5 IL17D IL17RD IMPA2 INPP4A INPP5D INSR IRF8 IRS1 IRS4 IRX2 IRX4 ISG20L2 ISOC2 ITGB2 ITGB5 ITIH5 IZUMO1R JOSD1 JPH2 JPH3 KAZN KCMF1 KCNG2 KCNG4 KCNIP3 KCNK10 KCNK13 KCNK5 KCNMA1 KCNN1 KCNQ1 KCNQ4 KCNQ5 KCTD17 KDF1 KIAA0930 KIF12 KIF13B KIF19 KIF26B KIR3DL3 KIRREL1 KIRREL3 KLF14 KLF5 KLHL29 KLK11 KLRG2 KPNA4 KRABD1 KRABD2 KRABD3 KRABD4 KREMEN2 KRT1 KRT3 KRT4 KRT7 KRT75 KRTAP2-2 KSR2 KYNU L1TD1 LAMA4 LARP1 LARP4 LBH LBHD1 LCE3A LCE3D LCN9 LDHAL6B LGR6 LHX3 LHX5 LHX6 LHX9 LIN9 LINGO1 LINGO3 LMF1 LMTK1 LMTK3 LONRF3 LOXL4 LPAR2 LPCAT1 LRFN1 LRP5 LRP6 LRPAP1 LRRC32 LRRC47 LRRC56 LRRC73 LTBP4 LTF LUC7L3 LY6S LY75 LZIC LZTR1 LZTS2 MACF1 MACROD1 MAD1L1 MAEA MAFB MAGEA4 MAGEB6 MAGEC1 MAGED2 MAGEE1 MAGI1 MAML1 MAN2C1 MANEAL MAP2K6 MAP3K1 MAPK3 MAPK8IP3 MAPK9 MARCHF10 MARK3 MBD3 MCUR1 MED12 MED24 MED9 MEF2A MEGF9 MEIOB MEST MET MGA MGMT MGRN1 MICA MIMS2 MIP MKNK2 MLKL MMD2 MMEL1 MMP28 MMP9 MOCS2 MOGAT1 MOK MORF4L2 MORN4 MOV10L1 MPP3 MRGPRF MRPL15 MRPL16 MRPL22 MRPL33 MRPS16 MSH5 MSN MT1G MTERF2 MTF1 MTMR7 MUC1 MXRA5 MXRA8 MYCBP2 MYO9B MYOZ2 MYSM1 MYT1 NAPRT NAT1 NAV1 NBAS NCBP2 NCK1 NCOR2 NDN NDRG4 NDUFA1 NDUFAF5 NDUFAF7 NDUFV1 NELL1 NEMP2 NEURL1 NEUROD2 NEUROG3 NFASC NFE2L2 NHS NHSL1 NIBAN2 NIN NLRP5 NOC2L NOM1 NOTCH4 NOVA2 NOX1 NOXO1 NPAS4 NPFFR1 NPHS2 NPM1 NPSR1 NPY NR0B1 NR2E1 NR2F1 NR2F2 NRK NRXN2 NRXN3 NTN4 NTNG1 NTPCR NTSR2 NUDT1 NUDT10 NUDT18 NUFIP1 NUP153 NUP210 NUSAP1 NVL NXF2 NXPH1 NXT2 OBSCN OGDHL OLFM1 OLIG2 OPCML OR10H3 OR2I1 OR52B6 OR6N2 OR8S1 OSCP1 OSMR OSR1 P2RX5 P2RX7 P4HTM PA2G4 PABPC3 PACRG PACS2 PACSIN1 PAFAH1B1 PAFAH1B2 PAFAH2 PAGE2 PAK3 PAMR1 PAOX PAPLN PAPSS1 PAX6 PAX7 PBDC1 PC PCBP1 PCDH8 PCDHB1 PCDHB16 PCDHB8 PCP2 PCSK1N PDCD1LG2 PDCL2 PDE10A PDE11A PDE3A PDE6A PDIA5 PDIK1L PDLIM3 PEAK1 PEG3 PEX10 PFDN1 PGM3 PHEX PHF20 PHLDA3 PHLDB2 PIANP PIAS4 PIGG PIGQ PIM3 PIP PKIB PKN1 PLA2G2C PLA2G6 PLAAT3 PLAGL1 PLCE1 PLCL1 PLCL2 PLCXD2 PLEC PLEKHG1 PLEKHH2 PLP2 PLPP3 PLPP4 PLXNA4 PLXNB2 PNMA8B POC1A PODNL1 POFUT2 POLE POLR2J POM121C POU3F4 POU4F1 PPARGC1B PPCDC PPFIA3 PPIH PPIP5K1 PPP1R13L PPP1R27 PPP1R3G PPP1R8 PPP2R2B PPP2R2C PPP2R5C PRAF2 PRDM13 PRDM16 PRDM2 PREPL PRICKLE4 PRKAG2 PRKAR1B PRKCE PRKCQ PRKN PRKX PRMT7 PROC PROCA1 PROCR PRPS2 PRPSAP2 PRRC2A PRRG1 PRRG3 PRRT1 PRSS23 PRSS36 PSD4 PSKH2 PSMB9 PSMC5 PSMF1 PSMG4 PTK2B PTPN1 PTPN14 PTPRN2 PWWP3A PXDC1 PXK QRICH1 R3HDM4 RAB18 RAB19 RAB39B RAB40B RAB4A RAD21L1 RALGPS1 RALYL RAP1B RAPGEF2 RAPGEF4 RARA RASAL1 RASGRF1 RASL11B RASSF7 RAX RBFOX3 RBKS RBM20 RBM25 RELA RELB REPS2 RGL2 RGPD3 RGS5 RHBDD2 RHOBTB1 RHOBTB3 RHOD RHOXF2B RILPL2 RIMBP2 RIMS1 RIT2 RLN3 RMI2 RMND5B RNF125 RNF130 RNF149 RNF39 RNF7 RNPC3 ROBO1 RPGR RPH3AL RPL13A RPL24 RPL37 RPLP0 RPRD2 RPS15A RPS6KA1 RPS6KA2 RPS6KA3 RPS6KA6 RPSA2 RPTOR RRAGD RTN4RL1 RTRAF RUNDC1 RUNX1 RXRA RYK RYR1 S100A5 S100A6 SAAL1 SACK1A SACS SAMD11 SATL1 SBNO2 SCAMP5 SCAP SCARA5 SCARB1 SCART1 SCGB1D4 SCMH1 SCML2 SCML4 SCNN1G SCUBE1 SCUBE2 SDC4 SDHAF1 SDK1 SDK2 SEC16A SELENOV SEMA6C SEPTIN9 SERINC2 SERPINB3 SERTM1 SETBP1 SETD7 SH2B1 SH2D4B SH3BGRL SHANK2 SHC3 SHISA7 SHISA9 SHROOM2 SHTN1 SIAH3 SIGLEC5 SIM2 SIRAL2 SIX4 SKAP2 SLC16A2 SLC16A3 SLC17A5 SLC22A11 SLC25A2 SLC25A24 SLC2A7 SLC32A1 SLC35A2 SLC35A3 SLC35F1 SLC37A3 SLC39A7 SLC40A1 SLC44A2 SLC4A4 SLC5A8 SLC5A9 SLC67A1 SLC6A4 SLC8A1 SLC9A3 SLC9A7 SLITRK2 SLX1B SMAD7 SMG5 SMG6 SMIM41 SMOC2 SMOX SMPD4 SMS SMYD3 SNAP25 SNAP91 SNRPB2 SNRPC SNRPD2 SNX2 SNX24 SNX9 SORCS2 SORCS3 SOX10 SOX14 SP3 SPATA1 SPATA18 SPATA3 SPATA33 SPG7 SPIDR SPIN4 SPNS3 SPTBN1 SPTBN4 SPTY2D1 SRD5A1 SREK1 SRI SRP9 SRPRB SRPX SRRM1 SRRM4 SRRT SRSF7 SSRP1 ST3GAL6 ST7 ST8SIA4 STAB1 STAG1 STARD13 STARD8 STK10 STOML1 STOX1 STOX2 STRN STRN3 STXBP5L STYXL2 SUPT20HL2 SUPT6H SVBP SYCE1 SYCP1 SYNDIG1L SYNE1 SYNJ2 SYNPO2L TACR2 TAF11 TAF3 TAF4B TAF7 TAFA1 TANC1 TAP2 TARS2 TASP1 TAX1BP1 TBC1D30 TBCD TCEAL3 TCEAL4 TCF7L2 TCHH TCP11L1 TECPR1 TERB2 TES TEX2 TFAP2A TFAP2D TFAP4 TFR2 TGFBR3 TGIF1 THADA THAP4 THBS2 THSD1 TK1 TKFC TKTL1 TLNRD1 TLR7 TLX2 TM4SF19 TMA7 TMC3 TMCC2 TMEM131L TMEM132D TMEM171 TMEM212 TMEM216 TMEM255A TMEM51 TMEM61 TMEM89 TMPRSS6 TNFRSF11A TNFRSF4 TNFSF13B TNFSF4 TNIP2 TNN TNPO1 TNXB TOMM6 TOP1MT TP53BP1 TPBG TPD52 TPGS1 TPO TPTE TRAF3 TRAPPC9 TREM1 TRIM11 TRIM15 TRIM2 TRIM26 TRIM27 TRIM33 TRIM4 TRIM58 TRIM9 TRIP10 TRIP12 TRIT1 TRMT10C TRMT1L TRMT2B TRPC5 TSBP1 TSC2 TSC22D1 TSKS TSNARE1 TSPAN10 TSPAN18 TSPAN32 TSPYL2 TSPYL5 TTC27 TTC31 TTC7B TXK TXNDC12 TXNRD1 TYW3 UACA UBC UBE2I UBE2J2 UBE2Q2 UBE2T UBE3B UBE3C UBXN4 UCHL3 UCP2 UFSP2 UGGT2 ULBP1 ULK1 UNC5D UNCX UNG UPF3B UPRT USP33 USP4 USP42 USP51 UTP14A VARS1 VASH1 VCL VENTX VGLL4 VN1R1 VPS37C VPS52 VSIG2 VSIG8 VWA3B WDR37 WDR46 WDR82 WDR97 WFDC1 WFIKKN2 WHR1 WNK4 WNT3 WNT3A WNT5A WNT6 WNT9A WRAP73 WWOX WWP2 XAB2 XCR1 XKRX XRCC2 XRRA1 XYLT1 YBX2 ZBED4 ZBTB11 ZBTB17 ZBTB22 ZBTB4 ZBTB46 ZC3H7A ZC3H8 ZCCHC10 ZCCHC13 ZDBF2 ZFHX3 ZFP57 ZFP64 ZFP90 ZFPM1 ZFR2 ZHX2 ZIC3 ZIC5 ZKSCAN8 ZMYM2 ZMYM3 ZMYND19 ZNF157 ZNF185 ZNF263 ZNF267 ZNF282 ZNF311 ZNF337 ZNF34 ZNF354B ZNF365 ZNF367 ZNF385A ZNF41 ZNF419 ZNF550 ZNF570 ZNF584 ZNF596 ZNF608 ZNF615 ZNF628 ZNF660 ZNF670 ZNF70 ZNF707 ZNF716 ZNF717 ZNF727 ZNF76 ZNF761 ZNF789 ZNF791 ZNF813 ZNF814 ZNF837 ZP3 ZRSR2 ZXDB
Column: 41398_2026_4404_MOESM6_ESM.xlsx-BMI-methylation_T2_minus_T1-Unnamed_3

Paper: PMC13793210
